Paper: PMC9218654 (part 3 of 4)
Source: Rummagene, which extracts columns of genes from supplementary tables. Genes are given as human symbols even where the study used another organism, and not in the table's order.

Column: ADVS-9-2200818-s022.xlsx-BxPC3_A2B-Human_cancer_gene; ADVS-9-2200818-s022.xlsx-BxPC3_B2A-Human_cancer_gene; ADVS-9-2200818-s022.xlsx-PANC1_A2B-Human_cancer_gene; ADVS-9-2200818-s022.xlsx-PANC1_B2A-Human_cancer_gene
Caption: cells (1291/1314 vs 767/696, p < 0.05) (Figure 2c and Figure S4b–d and Table **S10**)  Supplemental Table 10  Click here for additional data file
Genes (1259): CCNE1, CHEK1, SLC4A5, BLM, COL3A1, MAP3K14, BLTP1, TUBA1A, MYOCD, FSTL3, CSF3R, SMC3, KIF5B, MPL, BABAM2, ESR1, FOXP1, H3C11, LCK, PTPRD, SPECC1, TPM3, NOTCH2, MAP3K1, RAP1GDS1, GNA13, ETV5, TSHR, YWHAE, CNBD1, RB1, INPP4A, FAM174B, IL6ST, ETV1, RHEB, CRKL, NEDD4L, DAZAP1, METTL14, ENPEP, ITGAV, SSX2, ELOC, SIRT4, CHD4, PAX3, COX6C, POLE, MAP2K4, MEN1, KEAP1, CIC, ARID1B, GPS2, NOTCH3, ZFP36L2, PHF6, ZNF471, TLX1, SSX1, XIAP, USP44, BRD4, CHIC2, MEF2A, HSPG2, KAT6B, EGR3, BRCA2, LOX, TLR4, ZNF844, INSR, GNAQ, SLC6A3, ANKRD11, WAS, MBD1, LCTL, GPC5, CLP1, WNK2, EXT1, LARP4B, NUMA1, NTN4, SETD1B, TRA, PDSS2, XPO1, YAP1, TFRC, ZFP36L1, ELN, MAML2, PTK6, DDX3X, FSCB, ZNF91, ATP1B2, ADCY1, H3C4, STAT5A, PSEN1, PRCC, PRF1, PDGFRA, PBRM1, TRIM7, NR1H2, PAK1, EPCAM, CHST11, CCR4, SRSF2, EP300, ITK, PDGFRB, TYK2, SLC34A2, VEZF1, SMARCA4, MED17, NRK, PDE3A, EZH1, APOL2, PTPN14, SOHLH2, AGK, PRKACA, MAP3K3, SACS, FAT4, EEF1A1, MYCN, GOPC, MAP4K3, NUP98, TCF12, TCP11L2, TSHZ3, MDC1, KLHL6, AZGP1, ABRAXAS1, PDCD1LG2, CREB1, CASP3, CNBP, MAX, MGMT, UGT2B17, CUL1, FANCE, HNF1A, NCOR1, BCL7A, NSD1, TSC2, NBPF10, MAPK8IP1, EPHA3, MIEN1, ASXL2, TRB, COL2A1, CNOT3, ASXL1, CHEK2, ABCB1, H4C9, BCL2L1, ZCRB1, MYH9, FYN, FGFR3, SMAD2, EGFL7, TOP3A, KDM3B, ATR, IL21R, AR, PPP3CA, PDCD1, ARID1A, CDH10, GREM1, SETDB1, CD79B, OR4A16, PIK3C2G, TRIO, ECT2L, ATP5F1B, ARID5B, SPOP, GUSB, TAL1, PAK5, NSD2, NR4A2, DTX1, MRE11, PPARG, KRAS, SGK1, PPFIBP1, BLTP3B, RAB35, ARHGEF10L, NKX2-1, ROS1, KDM6A, NFE2L2, EML4, AFF3, MYOD1, TSC1, TACR3, INSRR, GOT1, BARD1, POU5F1, MRTFA, WNK4, FZD10, PRKAR1A, U2AF2, DDX10, BAP1, JAK1, CEP43, ABL2, ARHGAP32, TRIM23, HERC2, PLAG1, ERMP1, EIF2S2, SPEN, PARP1, MAF, DMD, FCRL4, HIP1, LEPR, CSF1R, KCNJ5, MACC1, GNAS, CUL4B, KLF6, IKZF3, ZRANB3, FGF4, ALKBH6, STAG1, BRMS1L, AMPH, IGF1R, SRSF3, PBX1, QKI, PTEN, AKT1, PARP4, NFKB2, FBLN2, GTF2I, PSIP1, CD74, TFG, RALGDS, HTRA2, ICOSLG, ZEB1, PABPC1, RSPH10B2, CDKN2A, TRAF3, IFNGR1, NRG1, CD79A, NIN, RAD51B, SLC26A3, ERCC3, SELP, HOOK3, ARNT, EFTUD2, NOTCH4, CCNB1IP1, CDKN1B, CHN1, PRKCD, XPC, TNFRSF14, KEL, RBM38, RXRA, RMI2, CEP89, MECOM, EIF1AX, LEF1, MAP2K2, ZNF331, FGF19, SP140, IGF2BP2, NFKBIE, NALF1, DCC, BRAF, SS18, CTTN, UBE2D2, ZNF93, FGFR2, MX1, BRIP1, STAG2, DLAT, MLLT3, PAK2, BCR, NPRL2, ITPR2, FOXL2, KTN1, SATB1, BCOR, PRR14, BCL2L11, PDAP1, MAP2, CUL3, CDKN1A, H3C10, NFE2L3, DEK, WHR1, HOXA11, ZNF620, ARHGAP26, ASPM, POU2AF1, MED13, SYNE1, LEPROTL1, EGFR, RYBP, NCOA4, RPN1, RAD17, PIK3CG, SKI, CDKN2B, CTLA4, GRB7, SHBG, NRP1, MCL1, FANCF, MAFB, AXIN2, PTPN6, FLCN, IRF6, GATA1, RHPN1, PIBF1, SUFU, DIS3, CDH6, NTRK1, TCF3, TRAF7, ERG, BTG1, MLLT6, HDAC7, LY75-CD302, RHOA, RIPK1, CDC73, ADGRB1, INHA, ATF7IP, RBM10, NFKBIA, RSBN1L, ALDH2, CD209, CLTC, SET, JAK3, MLLT10, NFIB, RABEP1, CREB3L2, ERC1, PDPK1, PAX7, NXF1, SMARCB1, ALOX12B, DIAPH1, CREB3L1, IL10, ERCC2, CDH11, CD28, WDR45, KDM5C, CBARP, ANK3, TCEA1, XRCC2, H3-3A, IRS4, CD70, IGL, DCTN1, PPP2R1A, APOBEC3B, NFATC2, FBXO11, PIM1, IFNAR1, TP63, AHNAK2, SFMBT2, VEGFA, H3C3, SBNO2, TPM4, FOXA1, ST6GALNAC3, BIRC6, RIT1, RPTOR, NEFH, PTPN13, MET, TAF15, FOXO4, SMAD4, CDX2, CRTC1, CAD, PPM1D, MXRA5, PIP5K1A, LMO2, LRIG3, DICER1, SIRPA, FAT3, HGF, IP6K1, CR1, ADCY9, RSPO3, ZBTB20, ARHGEF10, PRRX1, PIERCE2, BCL2, CTCF, CIITA, NACA, RAD50, HOXA13, KIAA1549, MAP2K1, PRDM16, MSN, CD274, PLK2, RPL5, TOP2A, H3C13, RNF6, SNX29, PMS1, CDH12, FAM186A, PRKN, TPX2, RPS29, ROBO2, EPHA7, MUC17, CST7, YES1, TRIM27, PRDM2, RRAGC, CXCR4, TENT4B, PAFAH1B2, OTUD7A, NKTR, NUP107, LMNA, CPEB3, UBR5, PIK3CA, VTI1A, HLF, GOT2, FOXA2, MN1, PATZ1, RPL10, CCDC6, FAT1, DNMT3A, CDK12, CSDE1, JAZF1, CMTR2, IKBKB, RBM15, CNOT9, SMAD3, FAF1, BCL2L12, CDKN2C, ARHGAP5, HOXA9, CTNNB1, BCL3, WWTR1, ZCCHC8, ZNF479, RBM39, STK11, FGF12, RASA1, INO80, GLI1, TIMM8B, CYLD, SH3GL1, H3C7, NUTM1, ERBB4, MMP2, RGS7, BMPR1A, RELA, SDHA, H4C5, IRF1, BIRC3, KAT6A, DCSTAMP, MATK, SS18L1, SMARCE1, NKX3-1, CRTC3, IDH1, PTPRK, GTF2H1, RET, SDHAF2, WT1, CCAR1, SETBP1, NAV3, ATIC, BCL2L14, HSP90AB1, TTLL9, KDR, HERPUD1, DSCAM, TAP1, BMP5, RBFOX1, EPAS1, TPR, TRRAP, RNF43, TFE3, TBX3, KMT2C, CAST, PIK3R3, PRDM1, SIX1, FLNA, GATA3, PRKCB, B4GALT3, FEN1, FES, ATF1, ALPK2, FOXR1, TRD, SOS1, FGFR1, BMPR2, ITGA6, PLCB4, PIK3C3, CCR7, ACVR2A, DGCR8, TNFRSF17, IL2, LYN, CHD2, FGF13, IRS2, SUSD2, ITPKB, TBC1D12, BCL9, GNAI1, CRLF2, ELL, XPA, PTPN11, NOTCH1, RSPO2, MYB, NR4A3, NCOA1, COL5A3, APC, CCNC, ALB, IL7R, SERPINB13, SOCS1, AKT2, ISX, MAPK1, ZNF208, PHOX2B, ZFX, TET2, RASA2, MLLT1, ARID2, THRAP3, BCL11A, RPS2, PICALM, CBLB, EPPK1, ATP2B3, RBFOX2, H3C1, HOXD11, CAMTA1, MAP3K13, OLIG2, WASF3, GOLGA5, PCDH17, NCOR2, NEGR1, MB21D2, PDE4DIP, AFF4, RAD51D, EPHA2, AK9, PEG3, FGF3, NUP214, DNER, P2RY8, EZR, ZNF626, IRS1, RAD52, INPPL1, SNX25, STIL, MST1, TET1, FLT3, FKBP9, CAP2, CCND1, KNL1, NCOA3, LPP, HSP90AA1, FANCC, ZNF165, S100A7, RPS15, NONO, BCL11B, AKT3, LSM14A, EIF3E, H1-2, DCAF12L2, SHQ1, PLCG2, CASZ1, TFDP1, ZNF132, CCND2, H2BC5, REL, BRCA1, RPGR, MSH6, NSD3, USP6, PCBP1, MYCL, SOX17, ANAPC1, MARK2, CTNNA2, EIF4E, EPHA5, KLHL8, ZNF780A, FLG, TFAP4, ST3GAL3, PDGFB, H3-3B, SMO, PDPR, MKRN1, GPC3, HMGA2, CDH1, FLT4, MITF, CBLC, KLK2, GRIN2A, ADORA2A, ZMYM2, ELK4, ERRFI1, MORC4, H3C12, CEP76, PRKD2, PREX2, FAM135B, FAT2, PMAIP1, FCGR2B, TFPT, SIN3A, POTEF, TCF4, SAMD9, TRIM24, STAT3, SLC1A3, RANBP3, LPAR4, IKZF1, PCM1, PAX5, PRPF8, CLTCL1, NAB2, KAT7, GSK3B, E2F3, ZNF384, STK40, VHL, STAT5B, ZBTB16, POLG, TJP2, TBL1XR1, HOXD13, CRNKL1, RUNX1T1, BCL10, HOXB13, MSI2, IPO7, SDHC, RAB40A, ANK1, SLC44A3, RRAS2, FGFBP1, IGH, RNF213, NF1, ATG7, LATS1, SH2D1A, CD58, CSMD3, APAF1, MST1R, ETV4, FBN2, CTNND1, USP9X, SFRP4, FBLN1, ZNF300, TLX3, MNX1, AKAP9, TOP1, ADNP, EZH2, CHCHD7, PPP6C, FAM47C, PIK3R2, HSPA8, H1-4, TCF7, RICTOR, CD1D, PTPRZ1, PGR, NF2, ACSL6, ZFHX3, POU2F2, RAC1, BAX, TFEB, KDM4C, FAM131B, KMT2B, PIK3R1, ACKR3, NUTM2D, FH, ACSL3, BBC3, FUS, HOXC11, MTAP, POT1, JUN, NCKIPSD, KDSR, PIK3CB, FN1, HNRNPA2B1, CNTNAP4, ASPSCR1, ATM, IGK, ERCC4, MDM4, SDHB, MAPK3, EXT2, RPS6KB2, CNKSR1, HMGA1, AARS2, TBL3, RIPK4, LYL1, LHFPL6, KLF4, BCAS3, POLQ, LUM, PCMTD1, OMD, PPT2, ZNF804A, CNTRL, TRAP1, TRIP11, PALB2, SOX9, RFWD3, ZNF483, FUBP1, RAI14, SOX2, AFDN, NUP93, NBEA, RUNX1, CUX1, TRAF2, ACVR1B, PTCH1, KMT2D, MCM3AP, MUC4, N4BP2, WDCP, ZNF180, OR52N1, RPS6KA3, FRMD7, KNSTRN, PTPN22, TAF1, MTOR, DUSP16, TXNDC8, VCL, LTB, CBFA2T3, TP53BP1, EYA2, ELF4, RAD54L, LZTR1, FIP1L1, MALT1, RARA, CDK4, STRN, HMGXB4, MYC, KIFC1, PLEC, H3C8, MIDN, SDHD, DNMT3B, TEK, NPEPPS, H3C2, NUP210L, ERBB2, CREBBP, FGD5, TGFBR1, CALR, TRIM33, ID3, WRN, INPP4B, BUB1B, ARHGAP35, CCND3, MAST2, INHBA, FLI1, FOXO1, DDB2, CARM1, LASP1, NTRK2, RHPN2, CD276, EPHA4, BRD7, VTCN1, GNAI2, MLLT11, NCOA2, HUWE1, STX2, ERBIN, PTPRC, MAP3K4, IGF1, SMC1A, LCP1, TCF7L2, PTPRS, DCUN1D1, DOCK2, FLT1, NLRP3, KIAA1217, IGF2, SRC, MYD88, FEV, MAP2K7, PTMA, TGIF1, GNPTAB, LIFR, AURKA, EPHB6, RGL3, COL1A1, TRIM49C, SH2B3, ZNF521, USP8, CTNND2, AFF1, SOX21, NT5C2, RBMX, SSX4, EPHA6, COL18A1, PRPF40B, INTS12, ZNF814, ADAM10, CDK6, MLF1, PLCG1, BTK, CACNA1D, ICE1, XIRP2, ZNRF3, IDH2, ELF3, AXL, NR3C2, ABI1, CYP2C8, RHOH, SETD2, POLD1, GATA2, ZNF429, RAD51C, DROSHA, MYO18A, ZNF750, B2M, FGFR4, NEB, GAS7, ERCC5, RPSA2, ERBB3, KDM5A, ING1, ARAF, CANT1, CHD8, GMPS, ST7, SRGAP3, MUTYH, TCIRG1, ALK, OMA1, AMER1, MUC16, HRAS, TMPRSS2, PHLDA1, EPHB1, FOXD4L1, ACP3, HLA-B, ZNF721, SALL4, RPS3A, PHF7, FNBP1, DDX6, CDC27, KMT2A, LMO1, COL5A1, GNB1, PML, TENT5C, MLH1, SMARCD1, ANKRD12, MGA, COP1, UBE2A, CEBPA, SND1, MSH2, CARD11, MED12, RPS6KA4, PRX, SDC4, AXIN1, TIMM17A, ABL1, SF3B1, TP53, CDH17, CARS1, BCLAF1, KLF5, AKAP8, SUZ12, DDX5, SBDS, WIF1, IRAK1, DAXX, NIPBL, DNAH12, RECQL4, HIF1A, U2AF1, GRM3, EBF1, HOXC13, ATRX, SHTN1, FANCG, ZXDB, LATS2, TNFAIP3, TSHZ2, DHX35, PTPRT, LRP1B, JAK2, EPS15, ACVR1, CBFB, BAZ1A, AJUBA, TMEM127, CIMIP2A, KIT, C3orf70, PAX8, FOXQ1, LRRK2, ITGB7, FANCA, H3-5, MTCP1, TXNIP, SLC45A3, MPO, ZNF148, SLC1A2, ETV6, RAD21, BICC1, DDIT3, MUC1, H3-4, EIF4A2, TNF, ZBTB7B, FAS, CASP9, MICAL2, KLHL36, LDB1, IRF4, TERT, MYO5A, MLST8, TOM1, RANBP2, PTPRB, ZMYM3, FANCD2, NUTM2B, DHX9, EGR2, ODAM, BCL9L, NBPF1, PMS2, ZRSR2, RAF1, MEF2B, GPHN, BRD3, SYK, CLIP1, CYSLTR2, CASP8, SFPQ, SIX2, MED23, ESRRA, PIK3CD, NDRG1, RPL22, PER1, CCDC120, ETNK1, RAD51, CENPA, FBXW7, BHMT2, NBN, TLL1, DNAJB1, ARHGEF6, TACC3, EHD2, SMARCA1, KIFC3, STAT6, RGPD3, DOT1L, PWWP2A, FHIT, TGFBR2, MDM2, NPM1, AURKB, NTHL1, EED, TAL2, KALRN, H3C6, PNRC1, HEY1, SPATA6, NT5C3A, DNMT1, EWSR1, GNA11, VAV1, ACVR2B, CBL, TEC, TCL1A, BCORL1, NRAS, HLA-A, CDK8, DDR2, ATG13, TNC, BCL6, FOXO3, ZNF680, CNTNAP2, LDLR, ATP1A1, MYH11, NTRK3, DNM2, ARHGEF12, IKBKE, TDRD10, PDCD2L

Column: ADVS-9-2200818-s022.xlsx-BxPC3_A2B-Highlighted_gene
Caption: cells (1291/1314 vs 767/696, p < 0.05) (Figure 2c and Figure S4b–d and Table **S10**)  Supplemental Table 10  Click here for additional data file
Genes (10): AFDN, DICER1, CCND2, EGR2, MMP2, SMAD4, SOX17, RNF43, MAP3K4, MYCN

Column: ADVS-9-2200818-s022.xlsx-BxPC3_B2A-GeneName
Caption: cells (1291/1314 vs 767/696, p < 0.05) (Figure 2c and Figure S4b–d and Table **S10**)  Supplemental Table 10  Click here for additional data file
Genes (540): TFPI, PGBD4, XKR5, CPT1B, CCDC191, SGCB, COL5A2, CHD2, GADD45A, SHISA3, SOX12, RANBP1, CARD16, ITGA2, LYPLAL1, GABRQ, PSTPIP1, GCOM1, PATJ, NR2F2, KLHDC7B, TES, VWDE, MAGEA3, GRAMD1C, NEIL3, C2CD4A, LIAT1, NR5A2, UBE2D1, EPRS1, DUSP6, ZC3H12C, PYGB, ZNRF1, TSEN15, NLRC4, DCLRE1A, DCLK2, LRRK1, ACSL5, ANKRD45, TMEM170A, TMEM161B, MUC15, ARHGAP28, INAVA, B3GALNT2, ARHGDIB, TTC27, KIFAP3, ADRB1, NTPCR, GAB3, MECOM, ZNF281, SYT1, TOMM5, DSEL, FGD4, SYTL2, NRSN2, SUSD2, RPE65, FST, KIF21B, LAGE3, EDEM3, TPD52L1, SECISBP2L, LUM, HELZ, TPRG1, ENAH, ERBB4, ZNF397, ZNF70, UTRN, QSOX1, ANKIB1, SLC12A6, NXN, MAP3K21, TSPAN13, FRYL, HYPK, ETV6, ELMOD1, TXK, CTRB1, CDH6, RFTN1, FAM20B, NR3C2, BMPR1B, SLC47A1, ACAT1, PCOLCE2, SYCE3, CRELD2, CFAP44, IPCEF1, RPH3AL, PIGC, LYPD6B, RWDD2A, NIPAL2, IL15RA, PRSS23, UNC80, USF3, ACVR1, PTX3, EPS8, CTRB2, PRODH, MCCC1, ADAM10, ARHGAP11B, SCARF2, GPR150, DMD, TLL1, AQP9, SLC27A2, ABCA9, PARP8, NIPAL1, L1CAM, RYR3, AIFM3, MAGI2, STRC, ANK2, ULK2, CTAG2, ORC1, LOX, MAGEA2B, SLC5A12, ME3, IL12RB2, MMP11, ME1, GATA3, AKAP9, ASPH, RESF1, SHC4, DGCR6, NEDD4, LEF1, ARVCF, ETV1, RPL10, NME7, MME, CACNG4, PKP4, DCN, DDTL, TENT5A, XK, PLAGL1, VPS13B, MFSD1, PRRG1, NOSTRIN, STK3, SDF2L1, GNG4, MCTP1, VWA2, SLC52A3, TMEM200C, NPNT, KANSL1L, IARS2, SPOCK3, ADAMTS20, FMO4, MSANTD4, GPCPD1, CRTAP, ITGA1, DTNA, EPYC, RNF112, CCDC81, CCDC18, SNAP25, PTPRK, LPCAT4, FGF2, LRP2, ARHGAP5, ZDHHC6, PGCKA1, NAPB, MCTP2, SCIN, DDX10, RIPPLY2, COL3A1, ATP2B1, NHLRC2, PAX9, ESR1, SPATA18, RFLNB, AASS, F5, SHANK3, MTERF1, LANCL3, PRTG, GLDN, ARSG, ZNF337, NINL, SSBP2, ARHGAP18, BAALC, PICALM, TOR1AIP2, PGM2, ANGPTL1, CASP1, C20orf96, HDC, LUZP2, TMOD2, WDR76, SLC47A2, P2RX6, MIPOL1, ACTC1, VPS13C, RASAL2, TWIST1, CNKSR3, DPH3, FAM20A, ERN1, TBC1D32, CENPL, GLB1, MYO5C, CSPG4, MRPL40, IPMK, PFKFB3, PRDX6, CCDC91, HSPB3, SRP9, ZBTB5, EID1, CAV2, CRB1, FAF1, TOMM20, DNM1L, GLRB, TBCE, ABCD1, PLXNA3, CETN2, ACSS1, AVPR2, XRN1, KLHL13, KCNK1, PRR29, ATP11B, GALNT4, SPG11, ANTXR2, PKIB, TOR3A, ICAM2, TIMM22, KRIT1, OCIAD2, HCLS1, LGR4, CIMAP1B, RTN4R, TMPRSS11D, FAM227B, RDH10, LRRC37A3, DNM3, CD86, DOP1A, BLMH, SOAT1, CHST2, PKP2, PTHLH, CECR2, PHLDA1, RSPO3, LYSMD2, FAM3A, DSG1, SELE, SELP, THAP7, SEMA3E, HDAC10, DEFB1, C7orf57, RNF217, SPAG17, LHX9, TAS2R19, LAMA1, CSAG1, DOCK11, ZSCAN30, ATOSA, SUN3, CEP290, RHOBTB1, CGNL1, GOLGB1, SNX18, CHST6, CABIN1, RASGRP1, SMAD3, LY96, HDAC9, FGF7, ARAP2, RASA1, PDZD2, METTL13, OXNAD1, TMEM191C, FZD6, CNGB1, CNN3, CCDC186, ANK3, KITLG, ABCA13, ACE, MLF1, GABRA3, ABCA12, DLG2, NCOA2, LXN, PDZD4, MAGEA6, MTMR10, DYNLT3, SLC38A2, MAPT, GPC5, CADPS2, MKKS, DPY30, CYP19A1, PLXDC2, ABCB11, SLX4IP, NUTM1, XKR9, AGR2, FAM50A, TNFSF4, DHRS9, TET2, CIMAP1C, IMMP2L, SULT1E1, ALDH3A1, CHD9, GZF1, OXR1, ZNF396, CTHRC1, HMCN1, SPECC1, ZNF770, F3, ABL2, CDH12, BBOX1, SUSD5, GSTT2B, FTSJ3, JAG1, YARS2, PHACTR2, C12orf60, SMAD6, VEGFC, TBX15, OTULINL, TYMP, ARHGAP4, EPHX1, PANX2, MRM3, PRG4, PTPRO, ARHGAP10, LOC102724197, NWD2, LRRC28, CLTCL1, CDK1, CASP7, TFAM, RBL2, CCT4, SLC25A18, PCNX2, MILR1, SIDT1, PRICKLE1, PAQR9, TAF3, NCAPH2, MDH1, EDIL3, TMEM167A, ATP8B4, FHOD3, TBCK, TOR1AIP1, ACBD6, AGA, CCDC34, LHX4, RERG, MAP2, FIBIN, GSTT2, FAM110A, WIPI1, RWDD3, ZNF277, ZCCHC3, HAPLN1, FAM3C, GSAP, EXPH5, ISL2, NUDT12, L3MBTL4, SLC15A2, NKAIN2, KANK4, DTWD1, UBL4A, CNGA1, C1orf53, GNB5, TRIB3, PDC, HIVEP2, PLA2G4A, MIF, CDIN1, SLC16A6, CEBPD, BCAR1, ZDHHC23, NDUFS4, WDR59, FOXP2, STX11, TRPC1, GGT1, CCDC148, VCAN, AFG2A, ARSK, DSC3, ACVR1C, TCF7L2, CDH19, ADM2, SCN4A, B3GNT5, SHLD1, PRMT9, PLEKHS1, BPNT1, HPGD, TMEM187, ADGRV1, SLC44A3, ALDH1A3, GSTT1, ANGPT4, BICC1, LRRC37A2, CISD1, OTUD7A, THBD, MMP15, GALNT5, KTI12, RIMBP3, WDR17, C1orf21, TIPE3, GUCY1A2, DNAI4, PLS1, HIC2, NKX2-8, IKZF2, SYTL5, DSC2, USP18, ALDH1A2, CDKN2C, DNAH14, VTI1A, CYTIP, DENND6B, NCOA7, TAS2R20, ANGPT2, TEC, CFDP1, UPP1, TMPRSS11A, PDGFD, MINDY2, BOC, RSBN1L, RGS17

Column: ADVS-9-2200818-s022.xlsx-BxPC3_B2A-QPCR_Gene_name
Caption: cells (1291/1314 vs 767/696, p < 0.05) (Figure 2c and Figure S4b–d and Table **S10**)  Supplemental Table 10  Click here for additional data file
Genes (24): HPGD, CHEK2, MDM2, UQCRFS1, CHEK1, ABCC1, JAG1, CD86, PTGS2, DKC1, HERC2, BRCA1, CYP2C9, PRPF19, ITGA1, TP53, XRCC2, COX6C, ATR, STUB1, CDC20, HEY2, ETV1, PCNA

Column: ADVS-9-2200818-s022.xlsx-BxPC3_B2A-Highlighted_gene
Caption: cells (1291/1314 vs 767/696, p < 0.05) (Figure 2c and Figure S4b–d and Table **S10**)  Supplemental Table 10  Click here for additional data file
Genes (9): ETV1, RPL10, RASA1, FAF1, SMAD3, LUM, RSPO3, PHLDA1, CDKN2C

Column: ADVS-9-2200818-s022.xlsx-PANC1_A2B-GeneName
Caption: cells (1291/1314 vs 767/696, p < 0.05) (Figure 2c and Figure S4b–d and Table **S10**)  Supplemental Table 10  Click here for additional data file
Genes (954): CD177, TBCB, USP16, CCDC68, CYB5R2, TMTC1, SLC6A16, AIM2, PKD1L2, VNN1, LONRF3, DISP1, FGF18, HDDC3, PCGF5, ARHGAP25, FRMPD3, TIMM50, FERMT2, DLL3, AKT2, ADCY1, PDGFRA, JMJD1C, LRATD2, IL24, HEMK2, ELF4, FAS, GNGT1, PRDM2, CBR1, FYN, SDC2, PLA2G4C, DZIP3, E2F8, GIPR, TTYH2, POTEF, MEIS3, DPYSL3, CTSH, CPPED1, SERPINB5, LRAT, CDH16, TP63, FGFBP3, VSIG8, APLN, KRTAP3-1, NCSTN, EPHB1, FOXE1, LIPE, SERPINB8, HPX, TOM1, SFT2D1, ZNF619, COL21A1, CGA, FLG2, SPA17, CCDC61, DAPP1, CDH13, CES2, EIF1B, GBP3, SNAI2, HS6ST3, ARHGEF35, TREX2, RELB, RIPPLY3, SCN3B, TNIP1, ZNF32, EPHB6, SERTAD4, CD37, CCSER2, SMIM47, FUZ, CPEB3, PEX19, CEMIP, VWA5A, LOXL4, EML5, CCDC15, EPB41L4A, DOP1B, BACH2, C1orf74, CLIC2, ALOX5, SERPINB4, CYBC1, PRKAR2B, TBC1D4, GBP7, PELI2, TFPI2, SCGB2B2, CYP2B6, LYPD1, MAB21L3, RNASEL, ACSM3, DEPTOR, GALNT14, MYCN, RNF150, RAB11FIP2, PIK3R1, MINAR1, CAST, B4GALNT1, CCER2, TTC21A, HSD17B7, MRPL16, CD7, SPOCK1, GSDMC, CNRIP1, FUT1, SYN3, CTSO, EVA1A, IFIT1, AMIGO2, STK26, EGLN3, SOX6, CPT1C, ARHGEF37, KPTN, COLEC10, GFY, MISO1, OSBPL3, ALKBH6, ERG, TTC9B, ADPGK, SLC17A7, FFAR2, DYRK2, PRDM8, C1orf116, RASSF10, RTN2, HIF1A, ANKRD1, GALC, RTN1, BLVRB, FCGRT, CASQ1, ZSWIM9, FUT4, CPEB2, SLC22A15, NR1D1, ADAMTS1, PPP1R3G, PRKCH, CAPN14, CAVIN3, LARGE1, IRF6, SALL2, PHLDB2, ZFP82, CAPRIN2, SLA, ACTN4, INSYN2B, PPP2R2B, SIPA1L1, HAP1, MOCS1, PAK4, NEK11, ZNF449, AP2B1, NPL, RCAN1, VANGL2, CYP39A1, KRT17, NT5C3B, MSANTD2, PDZK1IP1, COG2, HK2, AIFM1, TXNDC16, OCRL, PTGIR, KCTD12, LGALS7B, FCGBP, TBC1D2, SRSF12, APBB1, FOXI1, FABP4, ST18, PPP1R3C, MEIS1, HOXD3, RTKN2, TTC13, TSLP, C3orf80, MGAT5, GRAMD1B, RGS20, NABP1, TRIM68, TSFM, GRIK1, WASF1, VPS26C, ZNF565, PLAC1, GBP5, NUP62CL, ZNF302, UPK1A, PDZD8, ADAMTS7, PLPP3, RAB27B, RAPGEFL1, SLC25A43, NNMT, SAMD4B, TEX14, TGFBI, CDH2, ENPP2, ALKAL1, RFXAP, EMC10, UNK, CAMK1G, KLF5, DRGX, SERPINB10, TRIM5, KRT9, PRICKLE2, MOB3C, RASIP1, PSENEN, CCR7, SP4, GLUL, SOX17, QTGAL, KRTAP4-1, CCDC74B, DENND11, GARRE1, VPS41, BST1, PHLDB3, TNFRSF11B, BCAM, GPC4, ENPP1, SESN3, FSIP1, ZNF599, FHL1, HSD17B14, PITX2, PLCG2, MYH15, KLF12, TMEM132A, RGL1, CDK19, CLIP3, KIRREL1, LAMB3, PRRC1, CCDC74A, FOXA3, NOAZFP, ZNF292, ZNF181, GTPBP8, EN1, TRIM6, ZNF300, HTR7, XDH, RAB33A, TRIM14, IGSF8, COL12A1, PTPRR, SMC6, C6orf163, PDE4D, MAP4K1, GYS1, MAP3K7CL, P2RX3, CCNP, MYO1D, ANTXR2, RUNX1, PNMA3, SPTBN4, EGLN2, FAM25C, S100A11, ZNF239, PRR19, SULF1, LRRC38, SLC8A2, KRTAP1-5, GPR4, CYLD, HOXD9, ACP7, MESD, MYPOP, FGGY, LIG3, DYRK1B, UTP25, CARD8, MRPS6, COPA, SPINK13, OGDHL, FGFBP1, IL18, VPS36, GABRR2, PGBD5, GPR161, IGFBP5, MYC, CLCN1, NRN1, NECTIN3, ODAD1, DDR2, ZNF518B, SLC2A9, PON3, SLFN13, TSNAX, KLK1, RYR1, PPP3CA, PCYOX1L, XIAP, LAMA4, HHAT, WTIP, PTPN21, CD22, CAPN12, HTATSF1, FBXO17, KIRREL2, SUSD4, SLFN11, ZEB2, CES1, CAVIN2, NAPSA, AVL9, IGFBP2, HS6ST2, C19orf47, CCDC69, TRIM3, FBL, DCLK1, IL1RAP, PCED1B, EVA1C, NOD2, DHDH, CNOT12, RTN4RL2, DTX4, CYP2R1, SERTM1, DDO, PIWIL4, JAZF1, RP1, TNS1, TMEM98, ZNF185, DZIP1, SCGB3A2, SLC18B1, SYNGR4, ST3GAL1, SNAPC1, IGSF1, SLFN12, MED29, CBR3, UCK2, MAP10, RTL8A, HRC, SEMA5A, SERPINB7, GREM1, APOE, SERPINB11, UBQLNL, JUN, CMPK1, CBLC, RGS6, LSR, LYPLA1, GEN1, HLX, FN3K, C19orf81, MZT1, TMEM139, FOSB, TMEM145, AP2S1, CYP27B1, CCDC190, RCAN2, FSAF1, EGLN1, SLFN5, ALG13, ROBO3, CSF3, ZFHX3, SFXN1, LBH, DENND2C, CALB2, PABIR2, KCNE1, SERPINB2, ATF5, CADM1, MSX2, TSHZ2, PPARGC1A, IGFL2, IKZF3, SPMIP4, ZFP36, PPFIBP2, GPX3, RGS4, LHX2, C4BPB, SERPINB13, CEACAM20, LAMC1, CCM2, PPM1N, EXT1, KRT10, POSTN, SLC10A5, CCDC8, FGF21, KCNJ15, PTPRB, LDOC1, KCNH1, TMOD1, NLRP14, IGFBP4, METRNL, PLXNA4, COX18, MARCO, ATP1A3, ARHGAP33, ARHGAP22, ZNF22, ARHGEF26, GLI3, LIPM, GMFG, LYPD6, PLCG1, DNAH11, CD55, COLGALT2, PCSK6, EMILIN3, BCO2, NPFFR2, LGALS4, IGFBP1, PTPRM, NCAM1, LYPD3, C5AR2, LAMA1, CD34, ZNF214, EGR2, TBX18, ZNF566, IGSF9, HOXD8, RNF128, PRMT2, TAF1A, HEPHL1, NME8, ARPC5, DCHS1, MOSPD1, UAP1, BEAN1, STAG2, PDLIM1, CASD1, ZNF546, PHF6, PDE10A, DENND1A, SLC35A5, RPS16, SYT9, PYROXD2, RAB39B, MAP3K10, TDO2, PDE3B, ECH1, THBS1, ARHGAP20, THOC2, SDIM1, CACNA2D3, ADCY7, CTAGE8, CHST4, ABHD17C, INPP4B, NYAP2, SYNPO, RCN3, CEACAM19, IFT80, PLCXD2, SDR42E1, KCNQ3, KCNS3, RAB4B, IL20, GRID1, CSRNP1, SNX29, CXCR2, PABIR3, UNC13D, CES3, CDK5R1, MAL2, IER5, INHBA, GBP2, BMP5, ZNF518A, MOB1B, ALCAM, TNS4, CDC40, DEPP1, C5orf46, ZNF365, C4BPA, ZNF75D, CDYL2, ELOVL6, ADAMTS9, KCNK5, CAPN8, PANK1, ERCC1, ALDH9A1, SPINK6, EID2, PROSER3, ROBO4, SPEF2, LRFN1, SNX14, NKD1, FTL, HOXD1, SIRT2, AGAP2, C16orf46, KEL, IL15, OSR1, CIP2A, LRMDA, LRRC4B, KCNMB4, TRPV6, MRPS12, MITF, MAOB, ERCC6, TRMT10A, CPNE4, SLC25A13, NTF4, STAT4, GNG11, TSPAN2, DNHD1, ACTA2, KCTD1, FBXO27, UPK1B, TCF4, TEX19, WDR62, SAMSN1, GRIN2C, DYNC1I1, MR1, MYOZ3, CMTM3, COL8A1, FMN1, RBMS3, APOC1, SLIT3, ST3GAL6, FES, ZHX2, EHD2, ATP4A, SYT14, BMP4, PLK2, MTM1, TUBE1, PODXL, GPR137C, RANBP17, CFAP300, NUCB1, HSD11B1, SLC25A14, RASD2, SIAE, GBP1, MOXD1, PIGM, CD46, MAP9, PSG2, ETS2, HOXD4, VSIG10L, MTTP, ESAM, TGFB1, TMED3, MIA3, NHLH1, FXYD3, NOS1AP, BET1, MX2, U2AF1L4, RHOJ, CDH5, INTS6L, ZDHHC13, ANXA3, NCF2, CFAP20DC, ZNF275, HS3ST1, PSG5, ALDH18A1, ZNF780A, MAP3K5, NACAD, WDR11, MAMLD1, TCHH, F8A3, SLC25A27, CDR2L, SPINK7, EXOSC5, GABPA, CTSV, FLG, NLRP10, RAD51C, KDSR, HPS1, FDXR, KRT16, SETBP1, YPEL4, BKGD, PLEKHG2, MAML2, SPRY3, ACP4, KCNMA1, BMAL1, GUCY1B1, RASSF4, RNF144A, KAZN, PNRC1, JUP, SGPP2, KRT34, HSPB6, C5AR1, BOC, SIPA1L2, TBC1D8B, PRG2, FHIT, NRBF2, NANS, TMEM119, CCDC71L, NPAS1, ADAMTS3, RAMACL, SERPINB3, PGRMC1, MMP2, LAMC2, POLR2I, SUGCT, RBP1, PBX1, AKAP13, TSPAN8, IGFBP3, CFAP206, DPPA2, TDRD6, CCDC169, MTUS2, FOXE3, OSGIN1, ETFB, AFAP1L1, RGS16, FCMR, ZNF215, SYNE4, HMSD, ERC2, STX7, DAAM2, PAFAH1B3, ATF2, DOCK2, UBA2, NFKBIB, AMTN, KRT32, SCN1B, G0S2, KRT14, RHBDL3, PPP1R9A, MYH14, ENPP4, CGB7, RUFY3, TBX3, SH3TC2, PLPP4, CRB2, SPART, RASGRF1, ZFP14, CORO2A, BMPER, TCAF1, MBNL2, TCN1, SNX16, HOXD11, TIMP3, SAYSD1, GALNT2, FYRD1, FADS6, KCNK10, GPR141, TBCD, TLX3, AFF2, CLMP, SLC38A12, FXYD5, NKX2-1, LIPN, C1orf226, SLC43A3, SLC46A3, CD276, PLXNA2, PRX, P3H2, KCNC3, SMARCA1, KRT19, DBP, RGS5, STAMBPL1, ELMO1, DRD1, EHD3, RBMX2, PDE7B, THAP8, SULT2B1, DISC1, STARD4, DUSP9, CCL2, JOSD2, KLK14, PLD3, C5orf63, MPP1, CCN4, MAG, KCNJ6, DKKL1, SPON1, SPINK5, TMEM178B, LMO7, GSDME, AMOTL1, HCN4, PSG1, IPO8, CLDN1, CCN2, STARD3NL, MBNL3, BCORL1, PSG4, MYO1G, WNT5A, CAPNS1, ITGB4, EYA4, ASB4, EPB41L2, SHISA9, ZNF503, BCL3, CERK, AGT, IL17B, PDK4, RPS6KA2, ZNF780B, RRAD, IFI16, PAG1, KYNU, EPDR1, TCAF2, CTAGE9, ARHGEF6, AKAP6, AXL, ZNF521, CRTC3, IL7R, MAOA, ANKRD22, YOD1, MAMSTR, MTERF3, SUPT5H, KCNH5, TNFRSF11A, DUSP10, MAFB, EID2B, PSMC4, BACE2, CAMK4, ARHGEF25, B3GALT5, CLDN10, SLC16A3, NAT9, RNLS, SARS2, GAST, MYSM1, OLFML1, DACT1, EIF3K, UBE2L6, FDCSP, NEO1, MARCOL, DPY19L1, FOXD4, CLDND1, ADAMTS16, SAMD12, SLC30A1, NMNAT2, PPM1E, TGFBR2, ZNF202, PAF1, LIN37, LMO4, HHIPL2, SH2D1B, HOXD13

Column: ADVS-9-2200818-s022.xlsx-PANC1_A2B-Highlighted_gene
Caption: cells (1291/1314 vs 767/696, p < 0.05) (Figure 2c and Figure S4b–d and Table **S10**)  Supplemental Table 10  Click here for additional data file
Genes (10): AKT2, BCL3, SMARCA1, EXT1, MMP2, EPHB6, KLF5, EGR2, TGFBR2, TLX3

Column: ADVS-9-2200818-s022.xlsx-PANC1_B2A-GeneName
Caption: cells (1291/1314 vs 767/696, p < 0.05) (Figure 2c and Figure S4b–d and Table **S10**)  Supplemental Table 10  Click here for additional data file
Genes (491): TTLL7, PGM1, QKI, YARS2, SLC47A2, ZNF446, DMD, TMEM191C, CCDC191, VTI1A, ZNF66, CCL28, PAQR9, INO80D, LGALS9B, KCNS2, C20orf96, PDZD2, BMPR1B, B3GNT2, ZNF396, SMN2, TMEM267, C12orf60, TMEM60, SYNM, SLCO1C1, MYH2, PROS1, PCDHGC3, FAM199X, GDPD1, ARL13A, TCEAL3, ZNF117, AXIN2, GAS7, ZNF776, FKBP1B, DLC1, KIF21B, FAM163A, CCDC186, PHLDA1, KIN, CUL5, ARL17A, KLHDC7B, MFSD2B, LIN28B, SLC25A42, RFLNB, ISL2, XKR5, ZNF773, CCDC89, CDH12, EDARADD, RNF122, GGT5, CD14, CABIN1, ZBTB5, GPRASP3, MYH13, NR2F1, SLC2A11, FGF2, HOMER3, BORCS8, PCDH18, IL15RA, USP18, USF3, POLR1E, MYO6, GNAI1, KIAA1328, POGLUT3, ANK2, VPS13B, EXPH5, ZNF530, EID3, DHRS7B, STON1, ZNF493, MCPH1, SELENOP, PTER, HGSNAT, TEC, HDAC9, ULK2, MUC16, FAM161A, PPM1D, PCDHA4, CECR2, MYO5A, HS3ST3B1, FAM20A, RERG, ABCA8, PCDHB2, DHX40, FAM135A, EPHA7, CFAP44, KLHL13, SDHAF4, FBXO10, ENTREP1, DCLRE1A, PCDHA11, PRRT4, PCDHB13, ABLIM1, PAIP1, B3GAT2, PGAP1, TMSB15B, SPRY1, LINGO1, GSAP, ANKRD44, PANX2, JAKMIP3, FXYD4, SLC47A1, MFAP4, PHTF2, PICALM, SKA2, ATP9B, MGST1, GLP2R, PDLIM5, ZNF90, LRRC37A2, ALKBH8, ZNF551, PCDHGC5, RPF1, MILR1, HMGB2, ZNF134, ORC1, SLCO1B3, LOC102724197, RIMBP3B, TMEM266, AARD, CHST11, RNF112, SCN4A, MYH3, ZNF622, MAP2K3, TRMT2B, KCNJ12, LANCL3, IL20RB, PRKN, HIC2, SLC35F2, PHACTR2, LYSMD2, GATA3, STX8, NCAN, CEBPD, CUBN, TXNRD1, ZNF737, SLC25A18, TCEAL8, SLC10A4, SFMBT2, HMGCS1, GATAD2A, ACAT1, BEX2, ZNF211, ZNF626, ZNF606, CMAS, ZNF419, NKAIN2, RAB40A, ERV3-1, SLC9A9, HDAC10, CXXC4, FRYL, ZBTB35, PAX8, CIMAP1C, PDE3A, ARMCX1, C5orf34, VWA2, KIF26B, ANKH, P2RX6, ZNF680, GCNT3, ZDHHC23, ZCCHC18, ERVK3-1, PTPRO, ZNF107, CAMK2D, NR5A2, SUSD5, CSPG4, C1QL3, PARD3B, RTTN, TMOD3, CCDC150, ZNF329, SMAD6, B3GNT5, GYG1, NIPAL1, RAB39A, NLRC4, SIDT1, YPEL2, FBXL2, DHRS7C, PCDHA3, SLC16A6, TMEM220, SMAD3, ZSCAN30, DLG2, SPX, FIGN, ATRNL1, ZNF587, CACNA2D1, MYH8, SMAP1, RSPO4, LYST, PYROXD1, ARVCF, ERO1B, ARSJ, TCF7L2, ADRB1, TERF2IP, NRSN2, PCDHB6, FAT4, MAPK8IP2, GNG4, ESX1, ARHGDIB, TOR3A, PFN4, ATP13A1, ZNF70, ZNF714, LRRC37A3, TFB2M, NRG1, DOCK11, PLCZ1, PKP2, ZNF486, PACRG, BNIP3, PCDHAC2, OLFM2, SMPDL3A, TWIST1, SOX12, MYH1, ZNF506, AEBP2, RPL36A, ADGRV1, SLC7A4, BCAS3, ARHGAP44, TNFSF10, CERS1, GGT1, DGCR6, GRHPR, ALDH1A3, NOSTRIN, CHCHD10, YJEFN3, DROSHA, SAMD13, DHRS9, AFG2A, WNT3, OTULIN, DDX49, STRAP, ZNF417, LRRC28, XK, SPMIP3, NSUN2, AKT3, MYH4, ERICH5, ZNF25, PLEKHA5, GCC1, RTL10, ATF7IP2, LDHB, RAB9B, STX11, PCDHB14, TSPAN3, NIPAL2, ARHGAP11B, COPE, EMP2, PCDHGB2, COX20, RASGRP3, CHST2, PIM3, CLTCL1, MYO5C, TENT4A, ZNF418, SPATA1, C5orf22, RET, FGD4, OTULINL, CENPI, NXN, LMO3, PIK3C2G, WDR17, BOC, PCDHGA6, PCDHGC4, PCOLCE2, RAB3B, TSLIG3A, PABIR1, MAPT, MATN2, BID, DEFB1, SUSD2, HECW2, NXF3, NRG4, NHLRC2, ROR1, PCDHB16, ARMCX4, GOLGA8H, NDUFA13, ACSL5, PAX5, SCCPDH, FRMD5, RAD21, ZNF671, ARSG, ABL2, FAM81B, CYBB, SOX5, ANXA2R, DNM1L, TM6SF2, ZNF682, VEGFC, SRXN1, GLB1, ABR, ZDHHC6, SLC38A1, RESF1, CRTAP, EMB, TAS2R19, GPR150, WRN, DR1, ZNF92, GRIN2A, ETV6, FAM228B, STAM2, ZCCHC3, DIPK1A, GLT8D2, GREB1L, TTI2, ALDH3A2, ZNF33B, PKIB, SMG8, GOLT1B, ZNF497, TOMM20, MAPK11, CXCR4, DTNA, ZNF138, RASGEF1A, CDH10, NT5DC3, ZNF708, ZCCHC7, ABCC9, AFAP1L2, CP, RETREG1, HGF, PCDHB8, ZNF416, TMEM161A, PCDHGB7, TDRD5, SCARF2, ZNF154, ZNF846, ATM, MYOCD, SLC25A53, LRIG1, TMOD2, NOL11, ARL6IP6, PCDHGB3, HS3ST3A1, RIDA, PLXNB2, RDH10, ACTN2, PCDHGA5, ATP11B, MYOM2, HDX, GLRB, PCDHB10, ZNF85, ALDH3A1, PCDHA12, MYO1E, PCSK6, CACNG4, MCTP1, EVI5, FOXD4L1, FNDC3B, UTRN, SLC52A3, PRKCA, SYTL2, CEP112, CCDC148, QSOX1, ALG10, TBX1, FMNL2, TENM3, ZNF273, ZNF43, GALNT7, PPM1E, ZNF100, IMPG1, ZNF487, MAGI2, CD36, IL13RA1, TRPC1, MED10, MCF2L2, ARMCX2, PKP4, PATL2, RCVRN
